Gene lists read by software from the paper's tables and supplementary files (Rummagene). Names were converted to human gene symbols, whatever the organism studied; row order is not kept.

Genes (7): C5, C3, C6, C4A, C2, C9, C7
Column: SU-002-D3SU00374D.nxml--Conditions; SU-002-D3SU00374D.nxml--Condition

Paper: PMC10993104
